Paper: PMC13560339
Gene lists read by software from the paper's tables and supplementary files (Rummagene). Names were converted to human gene symbols, whatever the organism studied; row order is not kept.

Column: v1.xml-Table_2-Gene; 10194_2026_2433_MOESM1_ESM.xlsx-TableS5-Unnamed_1
Genes (7): MEI1, SOX7, PHACTR1, XKR6, ABO, LRP1, FHOD3
